Paper: PMC9014386 (part 1 of 4)
Gene lists read by software from the paper's tables and supplementary files (Rummagene). Names were converted to human gene symbols, whatever the organism studied; row order is not kept.

Column: mmc7.xlsx-Sheet1-Unnamed_1
Caption: FHL1, and SHH as being most significantly higher expressed than in MiT-pRCC (Figure 4B; **Table S6**)  Table S6. Differentially expressed protein-coding genes (DEGs) in the pediatric RCC subgroups MiT-family translocation versus papillary (FDR < 0.01 and | log2FoldChange | > 2), related to Figure 4
Genes (1258): ADAMTS4, FOXJ1, TMEFF1, ZBBX, ACSM1, RIBC1, ACTG2, OTOGL, LINGO1, LAMB1, TMEM221, SDR42E2, GBP1, TRABD2A, SLC25A25, SLC2A4, GRN, EBF3, DRC10, DGKG, LY96, VWCE, EEIG1, VGLL3, KIAA0408, ARG2, ZMYND10, EFHC2, GPR4, THPO, HLF, KANK2, ABHD11, PRSS50, ZNF705A, SLC6A19, PTGER3, TFAP2A, CDH24, SLC30A8, NME9, SLC38A3, FOXQ1, CDCA5, DAW1, CCR3, IRX2, CST5, NEK5, C1orf210, FOXI2, TRIM9, SLC22A31, ARHGAP11A, LRRC2, LRP8, TP73, GPR19, ARHGEF4, CDHR3, ZNF695, H2BC12, ADAM23, PCSK9, NDC80, C4A, RELN, BPIFA2, CYP26C1, DNAI7, CSGALNACT1, ERBB4, CCBE1, CLDN14, ZNF418, CIMIP5, ADCY8, MAT1A, KIF11, DAND5, HLX, IRX3, IGFBP1, CYP17A1, PRDM8, SOSTDC1, DDR2, FN1, NCAM1, ANKRD34B, EPX, DRAXIN, HMMR, ADAM32, DNTT, RAET1G, PSD2, PI15, IL11, CAPN11, MYOZ2, PPL, FAT2, LRGUK, IL1B, CCL3L3, MAL, CHST1, MAN1C1, SCRT1, LCE1C, GPIHBP1, ASXL3, OLFML2A, ASPM, COL5A2, ALDOC, GIPR, LAMP5, GPM6B, FAM124A, EDN2, MLPH, ZNF726, APOLD1, DACT2, TINCR, UCN, TOP2A, SYNGR3, PLK2, ZNF114, SYT10, CHL1, PFKFB2, FYB2, A2ML1, C4B, SPC24, DLX2, ISM2, C1QL4, IQUB, RNF183, SFXN2, OR2W3, GALNT18, BCAT1, EPHB1, SEMA7A, OLIG3, TRPC6, SSUH2, TENT5B, UGT1A1, TMC6, LRIT2, CCDC74B, NKD1, PNLIPRP3, ARAP3, NR5A2, CRACDL, HSD17B6, PIEZO2, HSD17B14, RUMY4, SNCG, PYHIN1, RPTN, SAA4, DNASE1L1, RASSF9, NMUR2, PRRX1, RSPH1, HES2, NPAS2, DHH, KY, ST3GAL4, LRRC4, SCGB3A1, NCAPG, FJX1, PPP1R14D, COL1A1, STRIP2, SEMA5A, THSD7B, ITGB3, PSMG1, PIM1, UPP2, GGTLC3, CLN6, SUV39H1, AVPI1, P2RX5, NID2, DLX1, LRRC10B, LRRC14B, LGSN, COLGALT2, SLC52A3, PCDHB9, PIANP, HOXD10, TMC4, SKA1, SMC4, RNF186, PTP4A3, BIRC5, PPIL6, PKIB, CASP5, NTRK2, ATF7IP2, DNAH11, SOX11, CDH3, PTPRR, HECW2, CRISPLD1, S100A5, FLRT3, CDH22, EPS8L1, GPR143, SLC19A2, NTSR2, TSPAN10, HJURP, KRTCAP3, PSORS1C2, NOS1, HABP2, SFRP2, ID1, KRT85, DOC2A, FZD1, XCR1, KCNJ10, ADAMTS6, PALM2AKAP2, ZIC2, ST8SIA2, ZNF233, SLC52A1, MARCHF10, SCNN1A, RSPO4, SACK1D, DRGX, FSD2, CAPN12, ANTXRL, TMOD1, EFEMP1, TMEM213, RORC, TRIM58, METTL21C, ARHGEF38, MEOX2, SCG2, FAM181B, G0S2, TMEM273, KRT9, LCE1E, DCDC1, UBE2QL1, SLC26A3, NPIPB6, GATA3, SAA2, TULP1, COL5A1, CYP2C9, LANCL3, ACOT12, PTHLH, PLK5, SLC29A4, JAKMIP3, NPTX2, ABCC2, SSTR2, BHLHE22, HPCA, KCNQ2, EPHA1, SGPP2, ABCB5, MEIS2, DYNC1I1, IL21R, EREG, CNTNAP3, PCDH7, PDE1C, MYH8, RIMBP2, LNP1, IGFN1, CYP26A1, SOX5, FAAH2, FEZ1, SPATA9, NOVA2, SOX17, HYDIN, SAA2-SAA4, CRYAA, CRABP1, CTSV, ISL2, NPHS1, DTL, UGT1A6, HMCN2, CPN2, CATSPERT, NRN1, IGSF5, MND1, PDZD9, WNT5A, CPO, ALX4, CPVL, TM4SF4, TBX15, IQGAP3, NRARP, MT1G, OVOL1, DAPL1, AZGP1, TMEM158, SLC14A2, DRD1, CCL3L1, DUOX1, CHST6, SYT8, CR2, DSCAML1, ORC5, NAT2, TSPAN7, TRIM63, COXFA4L3, DAAM2, RHBG, SGIP1, EBF4, ID4, SLC22A23, CHST2, AK7, TESC, PCDHGA10, KIRREL2, CDCA2, PRLR, GADD45G, LHX6, FOXD1, ATP4B, RPH3A, SLCO1C1, C3orf70, DNAH7, CX3CL1, ST6GAL1, ELAVL3, CPXM2, SNCB, PLEKHG4B, AK8, PDCD1LG2, XCL1, PMAIP1, CNTFR, VWA3A, ANGPT4, FHL5, KCNAB2, DUOXA2, LAMC3, ORC6, CHRM4, SH3TC1, GCM1, CRLS1, NOTUM, PDCD1, SOX8, TCN2, SHH, IBSP, IQCF3, KLK15, CAVIN4, PKMYT1, INSYN2B, WNT5B, RAI2, SBK1, NR0B2, PLEKHH2, PCYT1B, POU6F2, LRRIQ1, DUOX2, SYT7, FIBIN, CCR9, HAPLN3, PURG, MSTN, ENKUR, TGFB2, FRMPD4, CHGA, WDR54, GCGR, TMEM100, MCTP1, CA1, PTGDS, LRRC63, ADAM33, HS6ST2, DDX25, DEPDC1, ATAD2, TROAP, ZNF488, NXF3, CHRNA2, GRID2IP, MUC12, DIPK1C, SLC7A5, SLC6A13, CLDN4, SPAG6, SLC20A1, GPR150, ZNF385C, LAMB4, C17orf107, GPBAR1, VNN1, DLL4, AFAP1L2, FGF18, WFDC2, ARHGAP20, SPEF1, SOCS1, CAMK2N2, CDC42BPG, PLEKHB1, CPT1C, LMTK3, SLC7A11, RDH12, RAPGEF4, RUNDC3B, MAFF, HCN4, ANKK1, RNF152, MUCL3, SOX18, ERVV-2, TMEM151A, LRRC73, KLHL34, KPTN, CCDC197, POU1F1, IGDCC3, CRISPLD2, SORCS2, KNG1, RGS5, CMKLR2, HJV, MRO, LMAN1L, VTN, RGS20, SCARB1, ASPNAT, CXCL12, WFIKKN2, PBK, PNPLA3, DNAH5, KIF18A, TMEM163, PCDH1, CACNA1H, TMEM82, GDF6, ENKD1, UBD, UBE2U, CBR3, SCUBE2, AKR1B10, SHISAL1, HS3ST3A1, RTBDN, LRRC15, GPR156, ERCC6L, FAP, ASPDH, POU5F1B, TEKT3, LRRN4, CDH7, KDR, CDA, CBFA2T3, IP6K3, EFNB3, PITX1, ATCAY, ALPL, KLHL21, RTN4RL2, TM6SF1, AKR1B15, DNAJB13, RTN4RL1, ACTA1, AGPAT3, LMOD1, CACNA1E, WDR93, RASGRF1, AHNAK2, RASGRF2, CCNA2, TMEM70, SIX1, KCNK9, GREM1, EN2, NOX5, C2orf15, CABP1, HHIP, EFNA5, GABRA2, ATP1A3, DUSP4, CTSF, AVPR2, FSTL4, NTM, FAM174B, ULK3, LRRC23, XK, VAX2, RHOBTB2, FAM81A, RUMY3, RRAGD, F11, SLC6A18, CNR1, PCSK1, CASQ2, CABCOCO1, MUC3A, CEP55, DNAH2, STRA6, BCL6B, TNN, TSKU, RUMY2, GPNMB, ANK2, NEK2, CLDN19, SCD, C16orf89, RUMY1, ESPL1, LHX2, GJC1, SPSB4, STEAP1B, VSTM2L, SLC38A5, PDCD4, APCDD1L, RAB3IL1, TUBB2A, SYCE1L, PRR15L, MAPK15, ODAD4, LZTS1, HHATL, SQLE, FZD10, COL14A1, SCGB1D2, SLC7A2, KCNE4, SFRP4, TM4SF19, GREB1, NECAB2, KCNJ12, DRD4, C4orf50, LGALS4, MAF, CST2, CDKN2B, ZSCAN1, WDR38, CXXC4, SLC38A6, SAPCD2, CCL4L2, KIF4A, ERVV-1, RAB36, CDK1, CERS1, RGS9, CHAC1, SLC5A1, CSPG4, VEGFA, TGM5, TYRO3, BAAT, CAPSL, IQSEC3, UNC5C, PCDH17, UAP1L1, WFDC12, COL7A1, SNAI2, KLHDC8A, PRSS12, IRX1, NHSL2, CCDC85C, ALDH1B1, SV2B, RNF223, COL20A1, DNAAF3, CCKBR, TUBB4A, DLGAP5, FGF10, ACTC1, DOC2B, VPS18, ADRA1D, DNMT3L, PRR5L, IVNS1ABP, C5orf46, CALHM5, PPP2R2B, NUAK2, LDLR, CELF2, OVCH2, SLC17A9, HRH2, TSPAN5, SMIM43, RHOXF1, H2BC17, ABCA13, VWA5B2, GPR21, RIPPLY1, KCNH8, KIF14, POU3F1, NRTN, ASAH1, MEOX1, GPR39, FCRLA, LINGO4, NCCRP1, RTL9, MCF2, RHCG, SLC44A4, LCE1A, TOX2, ACP5, BNC1, ARHGAP9, CLDN11, OLFML1, CLDN3, IFITM10, MBL2, CREB5, ATG9B, PLEKHG6, CALML6, MAST1, FAM111B, HHEX, MMP2, HAPLN1, CLIC6, GPM6A, VSTM2A, RPP25, LHCGR, COL10A1, CDH17, GABRB1, RFX2, GRHL3, CYRIA, CCDC63, PDE3B, SFRP5, CDC20, F12, ZNF385D, NMRK2, BIRC7, MMP16, FAM110D, SYTL5, CKAP2L, TREML4, TRPM6, NR4A3, TMPRSS4, KRT40, GDNF, NRAP, ITGB8, DMRTC1B, HOMER2, LPAR4, MN1, CRYM, RAMP1, HEG1, CYSLTR2, SUCNR1, RGS4, SHOX2, PLK1, FBXO39, TRIM71, ARSI, IRS2, MMP1, CH25H, CLXN, TBX2, EXO1, ABTB3, CBLN1, MDGA2, ANKS1B, TBX1, SNAI3, SEPTIN3, AGR3, DLL3, LHFPL3, TMEM255B, HAS1, HS3ST3B1, WDR62, STC2, MTFR2, FGF1, YOD1, LOXL4, PVALB, INSYN2A, SH2D2A, GLT8D2, FST, PDF, SPOCK1, INHBA, OCLN, LRRC52, SMIM22, CFAP299, GHR, DBF4, BAIAP3, EVX1, CCL4, B4GALNT1, PDPN, PTH1R, CHRNA7, COL5A3, SERPINA7, CREB3L1, IGFBPL1, GCNT1, MYL9, MYOZ3, NPR1, GLRA2, DNAAF1, CDH20, ARMC3, QRFPR, DSC3, MELK, RTN4R, DNAH9, ERVFRD-1, SLC7A1, CYB5R2, COLEC10, STMN3, ECEL1, KLK1, SH3PXD2B, DNAH6, PACRG, SPECC1, KIF23, TRIM15, ZNF469, GABRD, TH, TG, KLHL38, CPNE5, ITGA11, AR, FLT4, SEMA5B, TDRD5, PHLDA2, ITGA1, NTN1, CDHR2, SLC38A8, MORN5, STOML3, TM4SF20, ERG, LBX2, NMU, GRIN3B, POU4F1, TSPAN2, ANKRD30BL, ANGPTL2, CNTN3, PSG1, TNNI3, SOX7, CDC25C, CXCL11, CPZ, KIF5C, SFRP1, DPYSL3, UBE2C, MAK, SAA1, EFCAB12, TRIM67, KIF19, FBN1, FOXD4L1, PKP1, ERAS, PRC1, CCND1, COL13A1, NUF2, PSCA, UMOD, PAH, RASD1, CFAP96, INHBE, MTNR1B, PPARGC1B, RAB32, REEP1, GGTLC2, SPTBN4, IGFL2, THSD1, MMRN1, ACTN2, ENC1, RRM2, EBF2, KIF18B, DES, SRPX, LSS, ABCG2, CLEC2L, SLC45A2, MYO3A, KIF1A, MTNR1A, SYNM, IQCJ-SCHIP1, SELE, OR51E2, GRIK4, SLC4A9, DAB1, APLP1, CNTN6, OXCT2, GABRE, TMC3, TCHH, TAGLN, S1PR5, RFX8, IL1A, CRACD, TMEM132E, RARRES2, HOPX, TPSG1, CENPF, FA2H, PRSS37, H2BC11, GLT1D1, EEF2K, SLC28A2, FBXO43, NMNAT2, FAM81B, KCTD16, NRP2, FRRS1L, ESCO2, GPR17, DCHS2, STARD4, CHDH, ZSCAN4, ANXA9, CAPN3, TLE2, CCL20, PKHD1, MYBPHL, SLC22A7, AQP3, OSGIN1, SHANK1, HS6ST3, DDR1, PRKCG, SHC3, TTLL9, KIF2C, LCTL, FBLN7, MFGE8, GRM4, CPN1, ZP3, GRIK3, PRKCQ, SLC6A12, TTBK1, RTL4, LDLRAD3, TBX4, CACNA1B, ME1, ASTN1, CCL11, SIAH3, CCNB1, DGKI, LBP, ITLN1, RAP1GAP2, ADAM19, SUSD5, GAD1, SIGLEC15, SLC8A2, P4HA3, CHST11, SFTPC, KCNQ4, C2orf81, SCN4B, EGFL7, IFI16, APLNR, C1QL2, DNAAF8, UBE2T, CPEB1, SEMA3A, UNC5B, C6, SHCBP1, AMZ1, SEMA4A, MDK, TBX6, FOLH1, DUOXA1, SLC17A8, RIPOR3, DOK7, NEIL3, FRMD1, LGI3, ACTN3, CCDC40, IRX5, ARC, FNDC4, MSX1, PANX2, TIGD2, NGB, HHIPL1, POPDC1, KLHL4, C5orf47, KCNA2, LTBP2, SALL4, BLNK, NEXMIF, KCNH3, CIMIP6, BTBD16, SKA3, TGFA, DAPK2, FBXO32, PIF1, DRC2, ACTA2, XG, SPDL1, NT5C1A, CRB2, HTRA3, SRL, PLVAP, MROH2A, UCN2, AHSP, RNF212, JPH1, RAET1E, GPRIN2, EFR3B, CYP24A1, NXPH3, POU5F1, OLFML3, NOS3, CD34, VWA7, KCNMB4, PGPEP1L, MUC13, LEFTY2, CDKN3, LAMB3, SMOC1, TNFRSF18, TXN, COL26A1, EPHB3, RAB41, CD79B, SLC24A2, TRPM7, SLC1A6, GLIS1, SLC39A5, ECSCR, RASGEF1C, GRID1, ADCY1, OIT3, ADD2, SLC30A2, ENDOU, NGEF, PDE3A, OSBPL6, FGD5, ADH4, GDPD3, NEGR1, NKAIN4, SLC16A1, BRINP2, ELMO3, TMC5, SHANK3, MS4A1, PIEZO1, CCNA1, MYPN, ALDH1A3, LYPD6B, EPHA5, COL8A1, DEPDC1B, COL24A1, CBLC, DDC, BHLHE41, DNAI1, MORN3, L1CAM, ADAMTSL1, RS1, TAT, ANPEP, PLCH1, NEUROD2, CLCNKB, CR1L, RSPH4A, TSNAXIP1, EGFL6, LRRC4B, CFAP210, SLC47A2, USHBP1, STK32B, CNKSR2, SMOC2, TNFAIP6, LRRC46, TTK, IL17RB, LYPD5, FCN2, PCSK6, B3GNT3, FCN3, HIF1A, NPW, KCNN3, SYT6, FUT3, TMPRSS3, CDH13, RYR2, PODNL1, MYO7B, B4GALNT2, LMX1B, CFAP276, POPDC3, DKK2, DPEP1, CNN1, COL11A1, CTHRC1, DPP6, RXRG, GAP43, SNX22, DNALI1, PLA2G4F, NT5DC4, DUSP26, COXFA4L2, SORD, PPM1E, GPR157, FHL1, LEF1, KREMEN2, PDE1A, TMEM270, ASB11, AKR1C1, TPK1, SEMA3E, PRKAG2, ALDH1L2, CLMP, SC5D, BUB1, THRSP, HCAR1, PRR16, SLC46A2, GPX3, HOXC4, SYNE3, SPATA4, ZNF154, JAKMIP1, TEX15, CDK15, CRABP2, PRSS23, HID1, CFL2, ADAMTS12, GPR61, JSRP1, MACC1, RIMKLA, RAB3IP, S100A3, C1QL3, FOXN4, MYEOV, OMD, RDH5, PCDH9, RASD2, PKD1L1

Column: mmc4.xlsx-somatic_SNVs_Indels_all_2020060-Unnamed_6
Caption: in total 39 recurrent SNV/Indels were detected after exclusion of RCC987; complete list in **Table S3**  Table S3. Recurrent somatic SNVs and Indels, related to Figure 1
Genes (39): MED16, MUC19, IFT172, EFS, FIG4, GLIS1, VWA7, VWF, NBEA, CELSR2, ANKRD17, ZCCHC2, CSMD3, PLEKHA1, GORASP2, MAP3K9, GPR135, COL18A1, CLASRP, TTF1, DCHS2, ZSWIM8, PIBF1, LRRK2, ATG4C, SEC16B, VAV2, MLH3, KANSL2, TESK2, VARS1, LRP1B, SHROOM2, LRTM3, CTTNBP2, DHX33, UGGT1, GLDN, DST

Column: mmc9.xlsx-Sheet1-Unnamed_1
Caption: | log2(FoldChange) | > 2 were defined as significantly differentially expressed (Tables S6 and **S8**)  Table S8. Differentially expressed protein-coding genes (DEGs) in metastatic/DOD versus non-metastatic/alive MiT-family translocation pediatric RCC samples (FDR < 0.01 and | log2FoldChange | > 2), related to Figure 4
Genes (164): MYRIP, TGM1, MT3, PITX2, PTGFR, PTPRQ, SLC38A8, H2BC21, FRMPD1, FRMPD2, GRIN2D, SAMD9L, CA3, EPHX2, BATF3, FBLN1, FREM1, ERVV-2, SLC1A7, COL5A2, ACOT12, COL6A6, OASL, ERVV-1, IFI6, SPTA1, WNT7A, CNTNAP3, ADAM19, PSG4, RAB19, IGF2BP3, RASL11A, SLC51B, TAP2, CYP4F2, BASP1, COL12A1, NFE2L3, GBP1, SLC2A4, SLC9A5, VGLL3, KL, PRKG2, APOL1, PAH, KIF1A, SYT1, KLK11, SPESP1, KRT78, ARHGEF26, KNG1, PDCD1LG2, BEX5, NOS1, ENC1, PEX5L, SMIM43, EMX1, PRG4, TPM2, INHBA, CDH7, AFF3, MGAT5B, GLI2, DPYS, HPN, BATF2, TFF3, SLC17A2, IFI44L, KIAA1958, LY75, EPHB2, SOX2, FBP1, GMNC, SLC6A19, TBX18, LINGO4, PTGIS, SECTM1, SYT9, CFH, PVALB, OAS2, CXCL13, AQP7, COL11A1, BST2, F3, CCDC80, ATP2B2, SKIDA1, IFI44, EN1, RGPD1, DHRS4, IGSF11, C16orf89, VNN1, ADAMTS12, CDHR4, FBXO5, AKR7A3, DSC3, LRRC43, XAF1, MOB3B, BMP7, PKHD1, MCOLN3, VCAN, UGT1A10, AMIGO2, SHISAL1, MASP1, OCA2, ZIC5, RUMY3, SCEL, SSC5D, ACTBL2, PODXL2, MX2, ACSM2B, RNF208, EFEMP1, F5, FAM86B2, RBP4, FAM149A, TMEM163, PRR16, PMAIP1, BMPER, PHYHD1, GATA4, ANXA8L1, DHRS4L2, ACTA2, GNB3, EXPH5, RAD51AP1, PTPN3, NKX6-1, SACK1F, MAOA, GATM, TFAP2A, GPR158, NKX2-5, FOXA1, HSD17B2, RSAD2, TDRD9, MTNR1A, KCNK9, MMP16, TNNT1, FUT6
